Paper: PMC11599722
Gene lists read by software from the paper's tables and supplementary files (Rummagene). Names were converted to human gene symbols, whatever the organism studied; row order is not kept.

Column: 41408_2024_1163_MOESM1_ESM.docx-0-Targeted_genes_screened_for_mutations
Genes (89): BUB1B, ADGRV1, APLNR, CARD11, ACSL6, ABCA13, BCL11A, CCDC185, ASPSCR1, BLM, ASXL1, CBFB, BCL2, CACNA1B, BRCA2, CBLB, ARHGEF12, BANK1, ABCA4, BCL9, KNL1, BRAF, ASXL3, AKAP9, APC, BRCA1, CACNA1E, ABCB4, ABI1, AFF3, ADAMTS20, LRTM3, SPATA31H1, ADGRB1, BRD3, CCND3, CBLC, BIRC3, BCL11B, AFF1, AKT2, BCOR, CCND2, BMPR1A, ANKRD11, PDCD1, ACSM4, BRD4, BTG1, CBFA2T3, ACSL3, BCL3, ARHGAP26, ARNT, AFF4, ARID1A, ABCC9, ANKRD50, CCNB1IP1, CC2D2A, BCL10, CD36, ABL2, ATM, ADAMTS16, AKT1, AK9, ARID1B, ARID2, CCND1, BCR, ABL1, CD274, CD28, B2M, ATIC, ATF1, ABCA9, ALDH2, ATP10A, BCL6, CCDC6, ATP10B, CARS1, CANT1, BCL7A, ALK, ADGRB3, BRIP1

Column: 41408_2024_1163_MOESM1_ESM.docx-0-Targeted_genes_screened_for_mutations_1
Genes (90): DMXL2, CMTM6, CLP1, DLGAP2, DHX58, CTNND1, CHSY3, CRTC1, CHST10, DNAH5, CDKN1B, CDKN2A, CDH1, CREB3L2, DENND5B, DDX6, CREBL2, CRTC3, CDC42, CHIC2, CDKN2C, CILP2, CMYA5, CDK4, CHCHD7, CD79A, DDIT3, CDX2, DNAH14, CSMD3, COL1A1, CYLD, COX6C, COL1A2, DDX5, CNBP, CIC, CMTM4, COL4A1, CIITA, DMD, DIAPH2, DDX3X, CLTCL1, CNTRL, DICER1, CD74, CLTC, CNNM1, CFAP47, CDC73, CDK11B, CEBPA, DHX9, CDK6, CRLF2, CHPF2, DNMT3A, DDB2, DLGAP3, RIGI, DDX25, DDX10, DNAH8, CTLA4, CMPK1, CREBBP, CYLC1, CTNNB1, CHEK2, CHST6, CNTN3, DNAH9, DEK, DHX30, CD79B, CHN1, CREB1, CSMD1, DCC, DMBT1, CDH11, CNTLN, DDX55, ACKR3, CEP170, DDX60L, DNAH7, CLEC14A, COL11A1

Column: 41408_2024_1163_MOESM1_ESM.docx-0-Targeted_genes_screened_for_mutations_2
Genes (89): GOPC, FOXO1, GMPS, DOCK5, DUSP22, ELN, ENAM, GNAQ, ETV4, FOXL2, GPHN, FANCG, AMER1, EML4, FLT3, ERCC5, GNAI2, GATA2, GABRG2, EPS15, GFRAL, FANCA, FANCF, GRIN2B, CEP43, FGFR3, DOCK3, FYN, GABRA5, FUS, ERCC4, ELF4, EXT2, ETV6, FSIP2, ERCC3, FNBP1, FEV, ERCC2, FOXO3, FCRL4, FBN2, ERG, GOLGA5, ERC1, ECSIT, EGFR, FSTL3, EXT1, DOCK10, GABRR1, FIP1L1, DOCK7, ERBB2, GATA3, FH, DPP6, FANCE, FAT4, FGFR2, FANCD2, FEZF1, EPHA6, EYS, EP300, FCGR2B, ELK4, DYRK2, FOXO4, FGFR1, DST, GNAS, ELL, FREM2, DYRK3, ETV1, FANCC, FAS, GAS7, FBXW7, DOCK4, DUSP16, EWSR1, ETV5, FLI1, GATA1, EIF4A2, FOXP1, EIF4A1

Column: 41408_2024_1163_MOESM1_ESM.docx-0-Targeted_genes_screened_for_mutations_3
Genes (87): M6PR, KIAA1549, KMT2D, LCP1, MAF, KDSR, KDM6A, HMGA1, LYL1, IRF4, LAT, HOXA13, MALT1, IGH, KCND2, LRP1, H3C12, IFNAR2, HOXC11, KIF1B, LMCD1, IDH2, KCNMA1, IKZF1, JUN, IL21R, KDR, LRRK2, KLF6, LCK, HNRNPA2B1, H4C9, HSP90AA1, LASP1, KRAS, KCNH2, MAFB, HMGA2, LINGO2, IKBKB, IDH1, ITGB4, JAK2, HLF, HIVEP2, LPP, HNF1A, LHFPL6, IGK, KDM5C, HMCN1, KDM5A, HOXD11, ICOS, KTN1, LATS2, IGL, LRP6, HIP1, HOOK3, IL6ST, LIFR, HOXA11, KLK2, ITK, JAK1, HOXC13, IL2, GTF2I, HSP90AB1, HOXD13, HERPUD1, LAMA5, KDM5B, KIT, JAZF1, LMO1, HOXA9, LHX3, IGSF5, HRAS, LRP1B, IGSF1, IFT140, JAK3, LMO2, LAMA1

Column: 41408_2024_1163_MOESM1_ESM.docx-0-Targeted_genes_screened_for_mutations_4
Genes (89): NLRP4, NALCN, MYCN, MAST1, CGAS, MEN1, NF2, MYT1L, NCOA4, NOTCH2, MLH1, MDN1, MEIOC, MAPK8, MECOM, MLLT6, NACA, MAPK1, MSC, MPL, MYO18B, MGAM2, NCOA2, MNX1, MYH15, MUTYH, NOTCH1, MTCP1, MITF, MSH3, NCKAP5, KMT2A, MRTFA, MUC16, MYCBP2, MLLT1, MLLT11, MN1, MROH2B, MYH11, MYD88, MTCL1, NCOA1, NBEA, NEK6, NOL4, MAML2, MAP2, MGA, MYH1, MYC, MAP2K4, MSI2, MUC1, NAV2, NBN, NFIB, NCKIPSD, AFDN, N4BP1, NEK2, NFKB2, MLF1, NEB, MDM4, MDM2, MYH2, MET, MAPK9, NONO, MSN, NIN, MSH2, MYH4, MYH9, MYO9A, MAPK3, MYB, MTAP, NEFH, MYCL, MAP2K1, MLLT10, NLRP11, NF1, MLLT3, NCAM2, MGAM, MSH6

Column: 41408_2024_1163_MOESM1_ESM.docx-0-Targeted_genes_screened_for_mutations_5
Genes (90): PRRX1, PRDM1, PAX5, PRKCQ, NUP98, PIP4K2C, PIM1, PTPN11, PAFAH1B2, OTOG, PCDH18, PLCZ1, PRKD1, PICALM, PKHD1L1, PDE4D, NRAS, PALB2, PPARG, PIK3CA, PIK3R1, PLCH1, NUMA1, PLCG2, PCLO, PIK3CB, PTPRG, PIK3R5, PKHD1, PTPRM, PLCE1, POU5F1, NRG1, NSD1, PDGFB, PLXNA1, PDE4DIP, NUP214, PAX3, POU2AF1, PDE10A, PTEN, NTRK3, PDCD1LG2, PCDH17, PCMTD1, PDGFRB, PTPRQ, NPM1, PTPRC, NOTCH3, PPP1R3A, PCSK7, PLXNA4, PRUNE2, P2RY8, PCDH9, PRDM16, PBX1, PATZ1, PRCC, PLXNA2, PLCG1, PCNT, NTRK1, PIK3CG, PNLIP, PML, OLIG2, PER1, PTCH1, PAPPA2, PLAG1, PDGFRA, NR4A3, PCM1, PSIP1, PTPRD, PHOX2B, PAX8, PMS2, NRXN3, PMS1, PLXNB2, PDPK1, PAX7, PRF1, PRMT5, OMD, PBRM1

Column: 41408_2024_1163_MOESM1_ESM.docx-0-Targeted_genes_screened_for_mutations_6
Genes (88): SSX1, RYR2, STK11, SCN3A, STAT4, STIL, STAT5B, RBFOX1, SDHAF2, SRGAP3, SS18L1, SUFU, RGS3, RPL22, SRSF3, PTPRT, SDHC, REL, SI, SSC5D, RYR3, RET, SDHB, RHOH, TAF15, RNF213, SPECC1, SMO, RUNX1T1, RELN, RAP1GDS1, RANBP17, TAL1, ROS1, SHANK1, ROBO1, SMCHD1, SOCS1, RYR1, SORBS2, SVIL, SLC17A6, SUN1, RBM15, RTN1, SUZ12, SLC5A11, SCAF8, SDHD, SBDS, SEPTIN9, SSX2, ROBO2, SFPQ, PTPRS, STAT3, SS18, SH3GL1, RABEP1, SCN1A, SETD2, SEPTIN6, RHOA, SDK2, RB1, RECQL4, RARA, SIPA1L3, SEPTIN5, SMARCB1, RFC2, SEMA3C, RUNX1, SMARCA4, RPN1, RAC1, SMAD4, SET, SLITRK1, SLIT2, SYNE1, SSX4, RAF1, PXDN, SYK, RGS7, SDK1, SLC45A3

Column: 41408_2024_1163_MOESM1_ESM.docx-0-Targeted_genes_screened_for_mutations_7
Genes (81): TLX3, TFE3, TPRX1, TNS1, ZFHX4, TET2, TAL2, TDRD15, VAV3, TSHR, TYR, ZMYM2, TRIM24, TANC2, VHL, TFEB, ZNF384, TPM3, TSC1, TCL1A, ZNRF3, TEX15, NSD3, TBX15, TYK2, VAV1, TRANK1, TRAF5, NSD2, WT1, UGGT2, TPR, WRN, TET1, XPA, TRA, VCAN, TECTA, VAV2, TOP1, THSD7A, TFRC, VPS13A, USP6, ZAP70, STING1, TP53, UNC13C, TFG, TCF12, TLX1, TMPRSS2, TRIO, TRD, TRPC6, TRIM33, TRIP11, XPC, TTL, ZNF462, TRIM27, TFPT, TRAF6, TCEA1, CFAP251, UNC5D, WDFY3, TNFRSF17, TRB, TSC2, TCF3, TPM4, TNFAIP3, TCOF1, ZBTB16, ZNF331, XIRP2, THRAP3, ZNF521, VLDLR, TTC6

Column: 41408_2024_1163_MOESM1_ESM.docx-1-Gene_symbols
Genes (22): AK9, DCC, DICER1, VPS13A, DOCK7, PIK3CA, BRCA2, FANCA, PCLO, DMD, DNAH8, AFF1, BIRC3, LPP, DNAH14, SEPTIN5, MYT1L, TET1, PBRM1, PICALM, PKHD1L1, RANBP17
